Source: Rummagene, which extracts columns of genes from supplementary tables. Genes are given as human symbols even where the study used another organism, and not in the table's order.

Genes (1535): ADAMTS17 ADAMTS19 ADAR ADNP ADNP2 AEBP2 AFF1 AFF3 AFF4 AHCTF1 AHDC1 AHR AIRE AKAP8 AKAP8L AKNA ALX1 ALX4 ANAPC2 ANKZF1 APTX AR ARGFX ARID2 ARID3A ARID5B ARNT ARNT2 ARX ASCL2 ASCL3 ASH1L ATF1 ATF2 ATF3 ATF4 ATF5 ATF6 ATF7 ATMIN ATOH7 ATOH8 ATXN7 BACH1 BARX2 BATF BATF2 BATF3 BAZ2A BAZ2B BBX BCL11A BCL11B BCL6 BCL6B BCLAF1 BDP1 BMAL1 BMAL2 BMP2 BNC1 BNC2 BOLA1 BOLA3 BPNT1 BRD9 BRPF1 CAMTA1 CAMTA2 CARHSP1 CASP8AP2 CASZ1 CBFB CBLL1 CBLL2 CBX2 CCDC71 CD36 CDC5L CDX1 CDX2 CDX4 CEBPA CEBPB CEBPE CEBPG CEBPZ CENPB CENPT CHD1 CHD2 CHD6 CHD7 CHD9 CHRAC1 CIC CIZ1 CLOCK COPS2 COPS3 COPS4 CPSF4 CPSF4L CPXCR1 CREB1 CREB3 CREB3L1 CREB3L2 CREB3L3 CREB3L4 CREB5 CREBL2 CREBZF CREM CRX CSDC2 CSDE1 CTCF CTCFL CUL1 CUL2 CUL3 CUL4A CUL4B CUL5 CUX1 CXXC1 DACH1 DBP DBX2 DDIT3 DEAF1 DEK DEPDC1 DEPDC1B DEPDC4 DEPDC5 DEPDC7 DHX34 DHX57 DLX3 DLX4 DMAP1 DMBX1 DMC1 DMRTA1 DMRTB1 DMRTC2 DMTF1 DNAJC1 DNAJC2 DNAJC21 DOT1L DPF1 DPF2 DPF3 DPRX DR1 DRAP1 DSP DUS3L DUSP12 DUXA DVL1 DVL2 DVL3 DZIP1 DZIP1L E2F1 E2F2 E2F3 E2F4 E2F5 E2F6 E2F7 E2F8 E4F1 EBF1 EBF3 EDF1 EEA1 EGR1 EGR2 EGR3 EGR4 EHF EIF3K ELF2 ELF3 ELF4 ELF5 ELK3 ELK4 EMX2 EN1 EOMES EP400 EPAS1 ERF ERG ESR1 ESR2 ESRRA ESRRB ESRRG ESX1 ETS1 ETS2 ETV1 ETV2 ETV3 ETV3L ETV4 ETV5 ETV6 ETV7 EWSR1 EXOC2 EZH1 EZH2 FAM170A FAM171B FARSA FARSB FBN1 FBXO41 FGD1 FIZ1 FLI1 FMNL2 FOS FOSB FOSL1 FOSL2 FOXA1 FOXA2 FOXA3 FOXC1 FOXC2 FOXD4L3 FOXD4L5 FOXE1 FOXF1 FOXF2 FOXG1 FOXH1 FOXI1 FOXI2 FOXJ1 FOXJ2 FOXJ3 FOXK1 FOXK2 FOXM1 FOXN1 FOXN2 FOXN3 FOXN4 FOXO1 FOXO3 FOXO4 FOXP1 FOXP3 FOXP4 FOXQ1 FOXR1 FOXR2 FOXS1 GABPA GABPB1 GATA1 GATA2 GATA3 GATA4 GATA6 GATAD1 GATAD2A GATAD2B GCM1 GFI1 GFI1B GLI1 GLI3 GLIS1 GLIS2 GLIS3 GMEB1 GMEB2 GON4L GPATCH8 GPR155 GRHL1 GRHL2 GRHL3 GRM6 GTF2E2 GTF2F1 GTF2F2 GTF2H2 GTF2IRD2 GTF2IRD2B GTF3A GZF1 H1-0 H1-1 H1-10 H1-2 H1-3 H1-4 H1-5 H1-6 H1-8 HAND1 HAND2 HBP1 HDX HELZ HES1 HES2 HES4 HES5 HES6 HES7 HESX1 HEY1 HEYL HHEX HIC1 HIC2 HIF1A HIF3A HIVEP1 HIVEP2 HIVEP3 HLF HLX HMBOX1 HMG20A HMG20B HMGA1 HMGA2 HMGB1 HMGB2 HMGB3 HMGB4 HNF1A HNF1B HNF4A HNF4G HOMEZ HOPX HOXA1 HOXA10 HOXA11 HOXA13 HOXA2 HOXA3 HOXA4 HOXA5 HOXA6 HOXA7 HOXA9 HOXB13 HOXB2 HOXB3 HOXB4 HOXB5 HOXB6 HOXB7 HOXB8 HOXB9 HOXC10 HOXC11 HOXC12 HOXC13 HOXC4 HOXC6 HOXC8 HOXC9 HOXD1 HOXD10 HOXD8 HP1BP3 HSF2 HSF4 HSF5 ID1 ID2 ID3 ID4 IFI16 IKZF1 IKZF2 IKZF3 IKZF4 IKZF5 INF2 IRF1 IRF2 IRF3 IRF4 IRF5 IRF6 IRF7 IRF8 IRF9 IRX1 IRX2 IRX3 IRX5 ISL1 ISL2 ISX JAZF1 JDP2 JRKL JUN JUNB JUND KAT5 KCMF1 KIAA1549 KIN KLF1 KLF10 KLF11 KLF12 KLF13 KLF15 KLF16 KLF17 KLF2 KLF3 KLF4 KLF5 KLF6 KLF7 KLF8 KLF9 KNTC1 KRABD5 LARP1 LARP4 LARP6 LARP7 LBX2 LCOR LCORL LEF1 LENG9 LEUTX LGR4 LHX3 LHX4 LHX6 LHX8 LHX9 LIN28B LYL1 MACF1 MAEL MAF MAFB MAFF MAFG MAFK MATR3 MAX MAZ MBD1 MBD2 MBD3 MBD4 MBNL1 MBNL2 MBNL3 MECP2 MEF2A MEF2B MEF2C MEF2D MEIS1 MEIS2 MEIS3 MEOX1 MEOX2 MESP1 MESP2 MET MGA MGMT MIER1 MIER2 MIER3 MINK1 MITF MKRN1 MKRN2 MKRN3 MKX MLLT1 MLLT3 MLX MLXIP MLXIPL MNT MNX1 MRPL28 MRRF MSC MSGN1 MST1R MSX1 MSX2 MTA1 MTA2 MTA3 MXD1 MXD3 MXD4 MXI1 MYB MYBL1 MYBL2 MYC MYCN MYF5 MYF6 MYNN MYOG MYSM1 MYT1L MZF1 NANOG NCOA1 NCOA2 NCOA3 NCOR1 NCOR2 NEUROD1 NEUROD6 NFAT5 NFATC1 NFATC2 NFATC3 NFATC4 NFE2 NFE2L1 NFE2L2 NFE2L3 NFIA NFIB NFIC NFIL3 NFIX NFKB1 NFKB2 NFRKB NFX1 NFXL1 NFYA NFYB NFYC NKRF NOC3L NOC4L NPAS1 NPAS2 NR0B1 NR0B2 NR1D1 NR1D2 NR1H2 NR1H3 NR1H4 NR1I2 NR1I3 NR2C1 NR2C2 NR2E3 NR2F1 NR2F2 NR2F6 NR3C1 NR3C2 NR4A1 NR4A2 NR4A3 NR5A1 NR5A2 NR6A1 NRF1 NRK NRL NUFIP1 NUP42 OLIG1 OLIG3 ONECUT2 OSR2 OTOP3 OTX2 OVOL1 OVOL2 PARP12 PATZ1 PAWR PAX5 PAX6 PAX8 PAX9 PBRM1 PBX1 PBX2 PBX3 PBX4 PCGF6 PCSK6 PDS5B PGR PHB2 PHF20 PHF21A PHOX2A PITX1 PITX2 PKHD1 PKHD1L1 PKNOX1 PLAGL1 PLAGL2 PLEK PLEK2 PLEKHA4 PLXNA1 PLXNA2 PLXNA3 PLXNA4 PLXNB1 PLXNB2 PLXNB3 PLXNC1 PLXND1 PMS1 POGK POGZ POLE3 POLE4 POLR2L POU1F1 POU2F1 POU2F2 POU2F3 POU3F3 POU4F1 POU5F1 POU6F1 PPARA PPARD PPARG PPP1R10 PPP1R13L PPP2R3B PRB3 PRB4 PRDM1 PRDM10 PRDM14 PRDM15 PRDM2 PRDM4 PRDM5 PRDM7 PRDM9 PREB PRMT3 PROX1 PROX2 PRR12 PRR3 PRRX1 PRRX2 PSMD11 PSMD12 RAD51 RAG1 RAPGEF3 RAPGEF4 RAPGEF5 RARA RARG RAX2 RBAK RBM10 RBM22 RBM26 RBM27 RBM5 RBM6 RBPJ RBPJL RC3H1 RC3H2 RCOR1 RCOR2 RCOR3 REL RELA RELB RELL2 REPIN1 RERE REST RFX1 RFX2 RFX3 RFX5 RFX6 RFX7 RFXANK RGS11 RGS7 RGS9 RHOXF1 RHOXF2 RHOXF2B RIOK2 RLF RNASE2 RNF113A RNF113B RNF114 RNF125 RNF138 RNF166 RORB RORC RPA4 RREB1 RUNX1 RUNX2 RUNX3 RXRA RXRB RXRG SALL1 SALL2 SALL3 SALL4 SATB1 SATB2 SCAPER SCML4 SCRT1 SEBOX SEMA4A SETBP1 SETDB1 SETDB2 SF3A2 SF3A3 SHOX SHOX2 SHPRH SIM2 SIX1 SIX2 SIX3 SIX4 SIX5 SKIL SLC22A4 SLC2A4RG SLC30A9 SLC39A10 SLC4A10 SMAD1 SMAD2 SMAD3 SMAD4 SMAD5 SMAD6 SMAD7 SMAD9 SMARCA1 SMARCA5 SMARCC1 SMARCC2 SMARCE1 SNAI1 SNAI2 SNAI3 SNAPC4 SOHLH1 SOHLH2 SORBS2 SOX10 SOX11 SOX12 SOX13 SOX15 SOX17 SOX18 SOX2 SOX21 SOX3 SOX4 SOX6 SOX7 SOX9 SP1 SP100 SP110 SP140 SP2 SP3 SP4 SP5 SP6 SP7 SP8 SPDEF SPI1 SPIB SPIC SRCAP SREBF1 SREBF2 SRF SRY SSB SSH1 SSH2 SSH3 SSRP1 ST18 STAT1 STAT2 STAT3 STAT4 STAT5A STAT5B STAT6 SUZ12 TAL1 TAL2 TAX1BP1 TBR1 TBX1 TBX10 TBX15 TBX18 TBX19 TBX2 TBX20 TBX21 TBX22 TBX3 TBX6 TCEAL8 TCF12 TCF15 TCF19 TCF20 TCF21 TCF23 TCF24 TCF25 TCF3 TCF4 TCF7 TCF7L1 TCF7L2 TCFL5 TEAD1 TEAD2 TEAD3 TEAD4 TEF TERF1 TERF2 TERF2IP TFAM TFAP2A TFAP2C TFAP4 TFCP2 TFCP2L1 TFDP1 TFDP2 TFDP3 TFE3 TFEB TFEC TGIF1 TGIF2 TGIF2LX TGIF2LY THAP1 THAP10 THAP11 THAP2 THAP3 THAP4 THAP5 THAP6 THAP7 THAP8 THAP9 THRA THRB TIGD2 TIGD3 TIGD5 TIGD6 TIGD7 TIPARP TLX2 TOE1 TOX TOX2 TOX3 TOX4 TP53 TPRX1 TRAFD1 TRERF1 TRIM23 TRIM3 TRIM32 TRIT1 TRMT1 TRPS1 TSC22D1 TSC22D2 TSC22D3 TSC22D4 TSHZ1 TSHZ2 TSHZ3 TUB TUT1 TUT4 TUT7 TWIST1 U2AF1 U2AF1L4 UBE2K UBP1 UBR4 UBTF UNK UNKL USF1 USF2 USP39 VDR VENTX VEZF1 VPS72 WDHD1 WIZ WT1 XBP1 XPA YBX1 YBX2 YEATS2 YEATS4 YOD1 YY1 YY2 ZBED1 ZBED2 ZBED3 ZBED4 ZBP1 ZBTB1 ZBTB10 ZBTB11 ZBTB12 ZBTB16 ZBTB17 ZBTB2 ZBTB20 ZBTB22 ZBTB24 ZBTB25 ZBTB26 ZBTB3 ZBTB32 ZBTB33 ZBTB34 ZBTB35 ZBTB37 ZBTB38 ZBTB39 ZBTB4 ZBTB40 ZBTB41 ZBTB43 ZBTB44 ZBTB45 ZBTB46 ZBTB47 ZBTB48 ZBTB5 ZBTB6 ZBTB7A ZBTB7B ZBTB9 ZC3H10 ZC3H11A ZC3H13 ZC3H14 ZC3H15 ZC3H18 ZC3H3 ZC3H4 ZC3H7A ZC3H7B ZC3H8 ZC3HAV1 ZDHHC11 ZDHHC19 ZEB1 ZEB2 ZFAT ZFHX2 ZFHX3 ZFP1 ZFP14 ZFP2 ZFP28 ZFP3 ZFP30 ZFP36 ZFP36L1 ZFP36L2 ZFP37 ZFP41 ZFP42 ZFP57 ZFP62 ZFP64 ZFP82 ZFP90 ZFP91 ZFP92 ZFPM1 ZFPM2 ZFR ZFR2 ZFX ZFY ZFYVE26 ZGPAT ZHX1 ZHX2 ZHX3 ZIC1 ZIC2 ZIC3 ZIK1 ZIM2 ZIM3 ZKSCAN1 ZKSCAN2 ZKSCAN3 ZKSCAN4 ZKSCAN5 ZMAT2 ZMAT3 ZMAT5 ZNF10 ZNF100 ZNF101 ZNF107 ZNF114 ZNF117 ZNF12 ZNF121 ZNF124 ZNF132 ZNF133 ZNF134 ZNF136 ZNF138 ZNF14 ZNF140 ZNF141 ZNF142 ZNF143 ZNF146 ZNF148 ZNF154 ZNF155 ZNF157 ZNF16 ZNF160 ZNF165 ZNF169 ZNF17 ZNF174 ZNF175 ZNF18 ZNF180 ZNF181 ZNF182 ZNF184 ZNF189 ZNF19 ZNF195 ZNF197 ZNF2 ZNF20 ZNF200 ZNF202 ZNF205 ZNF207 ZNF208 ZNF211 ZNF212 ZNF213 ZNF214 ZNF215 ZNF217 ZNF219 ZNF22 ZNF221 ZNF222 ZNF223 ZNF224 ZNF226 ZNF227 ZNF229 ZNF23 ZNF230 ZNF232 ZNF233 ZNF234 ZNF235 ZNF236 ZNF239 ZNF24 ZNF248 ZNF25 ZNF250 ZNF251 ZNF253 ZNF254 ZNF256 ZNF257 ZNF26 ZNF260 ZNF263 ZNF264 ZNF266 ZNF267 ZNF268 ZNF273 ZNF274 ZNF275 ZNF276 ZNF277 ZNF28 ZNF280A ZNF280B ZNF280C ZNF280D ZNF281 ZNF282 ZNF283 ZNF284 ZNF286A ZNF287 ZNF292 ZNF296 ZNF3 ZNF30 ZNF300 ZNF302 ZNF304 ZNF311 ZNF316 ZNF317 ZNF318 ZNF319 ZNF32 ZNF320 ZNF324 ZNF326 ZNF329 ZNF331 ZNF333 ZNF334 ZNF335 ZNF337 ZNF33A ZNF33B ZNF34 ZNF341 ZNF343 ZNF345 ZNF346 ZNF347 ZNF35 ZNF350 ZNF354A ZNF354B ZNF358 ZNF362 ZNF365 ZNF366 ZNF367 ZNF37A ZNF382 ZNF383 ZNF384 ZNF385A ZNF385B ZNF385C ZNF391 ZNF394 ZNF395 ZNF398 ZNF404 ZNF407 ZNF408 ZNF41 ZNF410 ZNF414 ZNF415 ZNF416 ZNF417 ZNF418 ZNF419 ZNF420 ZNF423 ZNF425 ZNF426 ZNF428 ZNF429 ZNF43 ZNF430 ZNF431 ZNF432 ZNF433 ZNF436 ZNF438 ZNF439 ZNF44 ZNF440 ZNF441 ZNF442 ZNF443 ZNF444 ZNF445 ZNF446 ZNF449 ZNF45 ZNF451 ZNF460 ZNF461 ZNF462 ZNF467 ZNF468 ZNF470 ZNF471 ZNF474 ZNF479 ZNF48 ZNF480 ZNF483 ZNF484 ZNF485 ZNF486 ZNF487 ZNF488 ZNF490 ZNF491 ZNF493 ZNF496 ZNF497 ZNF500 ZNF502 ZNF503 ZNF506 ZNF507 ZNF510 ZNF511 ZNF512 ZNF512B ZNF513 ZNF514 ZNF516 ZNF517 ZNF518A ZNF518B ZNF519 ZNF521 ZNF524 ZNF526 ZNF527 ZNF528 ZNF529 ZNF530 ZNF532 ZNF540 ZNF541 ZNF543 ZNF544 ZNF546 ZNF547 ZNF548 ZNF549 ZNF550 ZNF551 ZNF552 ZNF554 ZNF555 ZNF556 ZNF557 ZNF558 ZNF559 ZNF560 ZNF561 ZNF562 ZNF563 ZNF564 ZNF565 ZNF566 ZNF567 ZNF569 ZNF57 ZNF570 ZNF571 ZNF572 ZNF573 ZNF574 ZNF575 ZNF576 ZNF577 ZNF578 ZNF579 ZNF580 ZNF581 ZNF582 ZNF583 ZNF584 ZNF585A ZNF585B ZNF586 ZNF587 ZNF589 ZNF592 ZNF593 ZNF594 ZNF595 ZNF597 ZNF598 ZNF599 ZNF600 ZNF605 ZNF606 ZNF607 ZNF609 ZNF610 ZNF611 ZNF613 ZNF616 ZNF618 ZNF619 ZNF620 ZNF621 ZNF622 ZNF623 ZNF624 ZNF625 ZNF627 ZNF628 ZNF629 ZNF638 ZNF639 ZNF641 ZNF644 ZNF646 ZNF648 ZNF649 ZNF652 ZNF653 ZNF654 ZNF655 ZNF658 ZNF664 ZNF665 ZNF667 ZNF668 ZNF669 ZNF670 ZNF671 ZNF672 ZNF674 ZNF675 ZNF676 ZNF677 ZNF678 ZNF679 ZNF680 ZNF681 ZNF682 ZNF683 ZNF684 ZNF687 ZNF688 ZNF689 ZNF69 ZNF691 ZNF692 ZNF695 ZNF696 ZNF697 ZNF699 ZNF7 ZNF70 ZNF700 ZNF701 ZNF703 ZNF704 ZNF705A ZNF706 ZNF707 ZNF708 ZNF709 ZNF71 ZNF710 ZNF711 ZNF713 ZNF714 ZNF716 ZNF717 ZNF718 ZNF721 ZNF738 ZNF74 ZNF740 ZNF746 ZNF747 ZNF749 ZNF750 ZNF75A ZNF75D ZNF76 ZNF761 ZNF763 ZNF764 ZNF765 ZNF766 ZNF768 ZNF77 ZNF770 ZNF771 ZNF772 ZNF773 ZNF774 ZNF775 ZNF776 ZNF777 ZNF778 ZNF780A ZNF780B ZNF782 ZNF783 ZNF784 ZNF786 ZNF787 ZNF789 ZNF79 ZNF790 ZNF791 ZNF792 ZNF793 ZNF799 ZNF8 ZNF80 ZNF800 ZNF804A ZNF804B ZNF805 ZNF808 ZNF81 ZNF821 ZNF823 ZNF827 ZNF829 ZNF83 ZNF830 ZNF831 ZNF835 ZNF836 ZNF837 ZNF839 ZNF84 ZNF841 ZNF843 ZNF845 ZNF846 ZNF85 ZNF875 ZNF90 ZNF91 ZNF92 ZNF93 ZNF99 ZNFX1 ZRSR2 ZSCAN10 ZSCAN12 ZSCAN16 ZSCAN18 ZSCAN2 ZSCAN20 ZSCAN21 ZSCAN22 ZSCAN23 ZSCAN29 ZSCAN4 ZSCAN5A ZSCAN5B ZSCAN5C ZUP1 ZXDA ZXDB ZXDC ZZZ3
Column: jci-134-176161-s070.xlsx-22-Term

Genes (392): A2M ABCA8 ABCB9 ACSL1 ACTB ACTN1 ACTN4 ADD2 ADH1B ADIPOQ AHNAK AK1 AKAP12 ALDH16A1 ALDH1A1 ALDH1A3 ALDH2 ALDH3B1 ALDOA ALG5 ALPP ANO6 ANXA1 ANXA11 ANXA2 ANXA3 ANXA4 ANXA5 ANXA8 AOX1 AP2S1 APCS APOA1 AQP1 AQP9 ARHGDIA ARHGEF7 ARPC4 ARR3 ATM ATP1B1 ATP2B1 ATP2B4 ATP5F1A ATP5MG BASP1 BPIFB1 BSG BST1 C1QB C1QC C1R C1S C4A C4B C4BPA C4BPB CAB39 CACNA2D1 CALB2 CALM3 CAPN2 CAPNS1 CAPZB CAST CAVIN1 CD4 CD53 CD55 CD5L CDC42 CDH7 CFHR2 CHMP1A CHMP2A CHMP4B CLIC1 CLIC3 CLIC4 CLIC5 CLU CNNM4 CNOT12 CNP COL12A1 COL14A1 COPG1 COX4I1 COX7C CPNE3 CRIP1 CRP CTNNA1 CTNNB1 CTNND1 CTSS CYBRD1 CYRIB CYSTM1 DCDC1 DCTN2 DERA DLAT DNAH2 DPAGT1 DPP4 DPYSL2 ECM1 EEF1A1 EEF2 EHD1 EHD2 EIF5A EMP2 ENG ENO1 ERAP1 ERBIN ERLIN1 EZR F10 F13A1 FABP5 FAS FAT4 FBLN1 FCER1G FCGR3A FCN2 FCN3 FETUB FGA FGB FGG FHL1 FLOT1 FN1 FTL FXYD1 GALNT1 GALNT7 GANAB GDI2 GNA11 GNAI2 GNAQ GNAS GNB1 GNB4 GNG12 GORASP2 GPI GPRC5A GPRC5B GSTP1 H3C1 HACD3 HACL2 HAPLN2 HAPLN4 HBA1 HEBP1 HEG1 HLA-B HLA-DMB HLA-DPA1 HLA-DPB1 HLA-DRA HNRNPM HPCAL1 HSP90AA1 HSPA1B HSPA8 HSPB1 ICAM1 IDH1 IGSF1 INPP5A IPO5 IQGAP1 IST1 ITGAM ITIH3 JCHAIN KDM3A KIF3B KRAS KRT14 KRT16 KRT18 KRT6A KRT6C KRT8 LASP1 LDHA LDHB LGALS1 LGALS3BP LIMA1 LRRN4 LSAMP LTF LYN LYVE1 LYZ MAGT1 MASP1 MB MBL2 MDH1 MDN1 MIF MOB1B MPO MRGPRF MSH4 MSN MUC16 MUC5B MYH14 MYH4 MYO18A MYO1B MYO1C MYO1D MYO1G NAPA NCOA2 NECTIN2 NEDD8 NHERF1 NIBAN1 NME2 NOA1 NPEPPS NPTN NQO1 NT5E NUP188 OVGP1 PACSIN2 PACSIN3 PARK7 PCBP1 PDCD10 PDCD6IP PDCL PDE5A PDIA4 PEBP1 PECAM1 PFN1 PGAM1 PGK1 PGRMC1 PHGDH PHKA2 PI16 PI4KA PIK3CB PIP4K2A PITPNB PLA2G6 PLCB3 PLCD1 PLS3 PMEL PODXL PPIA PPL PPP1CA PPP2CB PRDX1 PRDX3 PRDX6 PRKCSH PROCR PROS1 PRXL2A PSMA6 PSMB4 PSMB6 PSMC6 PSMD13 PSMD2 PSME1 PTGFRN PTGIS PTPN1 PZP RAB10 RAB13 RAB23 RAB35 RAB8A RAC1 RAI14 RALB RAP2B RCN1 RDX RFTN1 RHOA ROCK2 RP2 RPL34 RPS16 RRAS RRAS2 RRM2B S100A10 S100A11 S100A6 SCAMP4 SCEL SDHC SEC13 SELENBP1 SEPTIN10 SEPTIN2 SEPTIN8 SERPING1 SHF SIGLEC9 SLC16A1 SLC25A24 SLC26A2 SLC28A3 SLC39A11 SLC39A8 SLC4A2 SLK SMPD3 SMPDL3B SOD1 SOD3 ST13 STEAP2 STEAP4 STK24 STOM STX3 STX4 STX7 SUB1 SULT1A3 SUSD2 TAP2 TAPBP TBC1D2 TFRC TGM1 TLR2 TM4SF1 TM9SF2 TM9SF3 TMBIM6 TMEM109 TMSB4X TMTC4 TPBG TPI1 TPM4 TRIM56 TSPAN15 TSPAN4 TTC9B TTF1 TXNDC5 UBA1 UBE2F UBE2N UCHL1 UPK1B UPK3B UQCRC1 USP15 VCAM1 VDAC3 VSIG4 VTA1 VTN VWA5A VWF WDR11 WNK1 YIF1A YWHAB YWHAE YWHAG YWHAQ YWHAZ
Column: jci-134-176161-s070.xlsx-26_III-IV_vs_I-II-Protein_Name

Genes (1682): ADAMTS17 ADAMTS19 ADAR ADNP ADNP2 AEBP2 AFF1 AFF3 AFF4 AHCTF1 AHDC1 AHR AIRE AKAP8 AKAP8L AKNA ALX1 ALX3 ALX4 ANAPC2 ANKZF1 APTX AR ARGFX ARID2 ARID3A ARID5B ARNT ARNT2 ARX ASCL1 ASCL2 ASCL3 ASCL4 ASH1L ATF1 ATF2 ATF3 ATF4 ATF5 ATF6 ATF7 ATMIN ATOH1 ATOH7 ATOH8 ATXN7 BACH1 BACH2 BARX1 BARX2 BATF BATF2 BATF3 BAZ2A BAZ2B BBX BCL11A BCL11B BCL6 BCL6B BCLAF1 BDP1 BMAL1 BMAL2 BMP2 BNC1 BNC2 BOLA1 BOLA3 BPNT1 BRD9 BRPF1 CAMTA1 CAMTA2 CARHSP1 CASP8AP2 CASZ1 CBFB CBLL1 CBLL2 CBX2 CCDC71 CD36 CDC5L CDX1 CDX2 CDX4 CEBPA CEBPB CEBPE CEBPG CEBPZ CENPB CENPT CHD1 CHD2 CHD6 CHD7 CHD9 CHRAC1 CIC CIZ1 CLOCK COPS2 COPS3 COPS4 CPSF4 CPSF4L CPXCR1 CREB1 CREB3 CREB3L1 CREB3L2 CREB3L3 CREB3L4 CREB5 CREBL2 CREBZF CREM CRX CSDC2 CSDE1 CTCF CTCFL CUL1 CUL2 CUL3 CUL4A CUL4B CUL5 CUX1 CUX2 CXXC1 DACH1 DACH2 DBP DBX2 DDIT3 DEAF1 DEK DEPDC1 DEPDC1B DEPDC4 DEPDC5 DEPDC7 DHX34 DHX57 DLX1 DLX2 DLX3 DLX4 DLX5 DLX6 DMAP1 DMBX1 DMC1 DMRT1 DMRT2 DMRTA1 DMRTA2 DMRTB1 DMRTC2 DMTF1 DNAJC1 DNAJC2 DNAJC21 DOT1L DPF1 DPF2 DPF3 DPRX DR1 DRAP1 DRGX DSP DUS3L DUSP12 DUXA DVL1 DVL2 DVL3 DZIP1 DZIP1L E2F1 E2F2 E2F3 E2F4 E2F5 E2F6 E2F7 E2F8 E4F1 EBF1 EBF3 EBF4 EDF1 EEA1 EGR1 EGR2 EGR3 EGR4 EHF EIF3K ELF2 ELF3 ELF4 ELF5 ELK3 ELK4 EMX1 EMX2 EN1 EN2 EOMES EP400 EPAS1 ERF ERG ESR1 ESR2 ESRRA ESRRB ESRRG ESX1 ETS1 ETS2 ETV1 ETV2 ETV3 ETV3L ETV4 ETV5 ETV6 ETV7 EVX1 EWSR1 EXOC2 EZH1 EZH2 FAM170A FAM171B FARSA FARSB FBN1 FBXO41 FEV FEZF2 FGD1 FIZ1 FLI1 FMNL2 FOS FOSB FOSL1 FOSL2 FOXA1 FOXA2 FOXA3 FOXC1 FOXC2 FOXD2 FOXD3 FOXD4 FOXD4L1 FOXD4L3 FOXD4L5 FOXD4L6 FOXE1 FOXF1 FOXF2 FOXG1 FOXH1 FOXI1 FOXI2 FOXJ1 FOXJ2 FOXJ3 FOXK1 FOXK2 FOXL1 FOXL2 FOXM1 FOXN1 FOXN2 FOXN3 FOXN4 FOXO1 FOXO3 FOXO4 FOXO6 FOXP1 FOXP2 FOXP3 FOXP4 FOXQ1 FOXR1 FOXR2 FOXS1 GABPA GABPB1 GATA1 GATA2 GATA3 GATA4 GATA5 GATA6 GATAD1 GATAD2A GATAD2B GBX2 GCM1 GCM2 GFI1 GFI1B GLI1 GLI2 GLI3 GLIS1 GLIS2 GLIS3 GMEB1 GMEB2 GON4L GPATCH8 GPR155 GRHL1 GRHL2 GRHL3 GRM6 GSC GSC2 GSX1 GSX2 GTF2E2 GTF2F1 GTF2F2 GTF2H2 GTF2IRD2 GTF2IRD2B GTF3A GZF1 H1-0 H1-1 H1-10 H1-2 H1-3 H1-4 H1-5 H1-6 H1-8 HAND1 HAND2 HBP1 HDX HELT HELZ HES1 HES2 HES3 HES4 HES5 HES6 HES7 HESX1 HEY1 HEY2 HEYL HHEX HIC1 HIC2 HIF1A HIF3A HIVEP1 HIVEP2 HIVEP3 HLF HLX HMBOX1 HMG20A HMG20B HMGA1 HMGA2 HMGB1 HMGB2 HMGB3 HMGB4 HNF1A HNF1B HNF4A HNF4G HOMEZ HOPX HOXA1 HOXA10 HOXA11 HOXA13 HOXA2 HOXA3 HOXA4 HOXA5 HOXA6 HOXA7 HOXA9 HOXB1 HOXB13 HOXB2 HOXB3 HOXB4 HOXB5 HOXB6 HOXB7 HOXB8 HOXB9 HOXC10 HOXC11 HOXC12 HOXC13 HOXC4 HOXC5 HOXC6 HOXC8 HOXC9 HOXD1 HOXD10 HOXD11 HOXD13 HOXD3 HOXD4 HOXD8 HOXD9 HP1BP3 HSF2 HSF4 HSF5 ID1 ID2 ID3 ID4 IFI16 IKZF1 IKZF2 IKZF3 IKZF4 IKZF5 INF2 INSM1 INSM2 IRF1 IRF2 IRF3 IRF4 IRF5 IRF6 IRF7 IRF8 IRF9 IRX1 IRX2 IRX3 IRX4 IRX5 IRX6 ISL1 ISL2 ISX JAZF1 JDP2 JRKL JUN JUNB JUND KAT5 KCMF1 KIAA1549 KIN KLF1 KLF10 KLF11 KLF12 KLF13 KLF15 KLF16 KLF17 KLF2 KLF3 KLF4 KLF5 KLF6 KLF7 KLF8 KLF9 KNTC1 KRABD5 LARP1 LARP4 LARP6 LARP7 LBX2 LCOR LCORL LEF1 LENG9 LEUTX LGR4 LHX1 LHX2 LHX3 LHX4 LHX5 LHX6 LHX8 LHX9 LIN28B LMX1A LMX1B LYL1 MACF1 MAEL MAF MAFA MAFB MAFF MAFG MAFK MATR3 MAX MAZ MBD1 MBD2 MBD3 MBD4 MBNL1 MBNL2 MBNL3 MECP2 MEF2A MEF2B MEF2C MEF2D MEIS1 MEIS2 MEIS3 MEOX1 MEOX2 MESP1 MESP2 MET MGA MGMT MIER1 MIER2 MIER3 MINK1 MITF MIXL1 MKRN1 MKRN2 MKRN3 MKX MLLT1 MLLT3 MLX MLXIP MLXIPL MNT MNX1 MRPL28 MRRF MSC MSGN1 MST1R MSX1 MSX2 MTA1 MTA2 MTA3 MXD1 MXD3 MXD4 MXI1 MYB MYBL1 MYBL2 MYC MYCN MYF5 MYF6 MYNN MYOD1 MYOG MYSM1 MYT1 MYT1L MZF1 NANOG NCOA1 NCOA2 NCOA3 NCOR1 NCOR2 NEUROD1 NEUROD2 NEUROD4 NEUROD6 NEUROG1 NEUROG3 NFAT5 NFATC1 NFATC2 NFATC3 NFATC4 NFE2 NFE2L1 NFE2L2 NFE2L3 NFIA NFIB NFIC NFIL3 NFIX NFKB1 NFKB2 NFRKB NFX1 NFXL1 NFYA NFYB NFYC NHLH1 NHLH2 NKRF NOBOX NOC3L NOC4L NOTO NPAS1 NPAS2 NPAS3 NPAS4 NR0B1 NR0B2 NR1D1 NR1D2 NR1H2 NR1H3 NR1H4 NR1I2 NR1I3 NR2C1 NR2C2 NR2E1 NR2E3 NR2F1 NR2F2 NR2F6 NR3C1 NR3C2 NR4A1 NR4A2 NR4A3 NR5A1 NR5A2 NR6A1 NRF1 NRK NRL NUFIP1 NUP42 OLIG1 OLIG2 OLIG3 ONECUT1 ONECUT2 ONECUT3 OSR2 OTOP3 OTP OTX1 OTX2 OVOL1 OVOL2 PARP12 PATZ1 PAWR PAX1 PAX2 PAX3 PAX4 PAX5 PAX6 PAX7 PAX8 PAX9 PBRM1 PBX1 PBX2 PBX3 PBX4 PCGF6 PCSK6 PDS5B PDX1 PGR PHB2 PHF20 PHF21A PHOX2A PHOX2B PITX1 PITX2 PITX3 PKHD1 PKHD1L1 PKNOX1 PKNOX2 PLAG1 PLAGL1 PLAGL2 PLEK PLEK2 PLEKHA4 PLXNA1 PLXNA2 PLXNA3 PLXNA4 PLXNB1 PLXNB2 PLXNB3 PLXNC1 PLXND1 PMS1 POGK POGZ POLE3 POLE4 POLR2L POU1F1 POU2F1 POU2F2 POU2F3 POU3F1 POU3F2 POU3F3 POU3F4 POU4F1 POU4F3 POU5F1 POU6F1 POU6F2 PPARA PPARD PPARG PPP1R10 PPP1R13L PPP2R3B PRB3 PRB4 PRDM1 PRDM10 PRDM14 PRDM15 PRDM16 PRDM2 PRDM4 PRDM5 PRDM6 PRDM7 PRDM8 PRDM9 PREB PRMT3 PROP1 PROX1 PROX2 PRR12 PRR3 PRRX1 PRRX2 PSMD11 PSMD12 RAD51 RAG1 RAPGEF3 RAPGEF4 RAPGEF5 RARA RARB RARG RAX2 RBAK RBM10 RBM20 RBM22 RBM26 RBM27 RBM5 RBM6 RBPJ RBPJL RC3H1 RC3H2 RCOR1 RCOR2 RCOR3 REL RELA RELB RELL2 REPIN1 RERE REST RFX1 RFX2 RFX3 RFX4 RFX5 RFX6 RFX7 RFXANK RGS11 RGS6 RGS7 RGS9 RHOXF1 RHOXF2 RHOXF2B RIOK2 RLF RNASE2 RNF113A RNF113B RNF114 RNF125 RNF138 RNF166 RORA RORB RORC RPA4 RREB1 RUNX1 RUNX2 RUNX3 RXRA RXRB RXRG SALL1 SALL2 SALL3 SALL4 SATB1 SATB2 SCAPER SCML4 SCRT1 SCRT2 SEBOX SEMA4A SETBP1 SETDB1 SETDB2 SF3A2 SF3A3 SHOX SHOX2 SHPRH SIM1 SIM2 SIX1 SIX2 SIX3 SIX4 SIX5 SIX6 SKIL SLC22A4 SLC2A4RG SLC30A9 SLC39A10 SLC4A10 SMAD1 SMAD2 SMAD3 SMAD4 SMAD5 SMAD6 SMAD7 SMAD9 SMARCA1 SMARCA5 SMARCC1 SMARCC2 SMARCE1 SNAI1 SNAI2 SNAI3 SNAPC4 SOHLH1 SOHLH2 SORBS2 SOX1 SOX10 SOX11 SOX12 SOX13 SOX15 SOX17 SOX18 SOX2 SOX21 SOX3 SOX30 SOX4 SOX5 SOX6 SOX7 SOX8 SOX9 SP1 SP100 SP110 SP140 SP2 SP3 SP4 SP5 SP6 SP7 SP8 SPDEF SPI1 SPIB SPIC SRCAP SREBF1 SREBF2 SRF SRY SSB SSH1 SSH2 SSH3 SSRP1 ST18 STAT1 STAT2 STAT3 STAT4 STAT5A STAT5B STAT6 SUZ12 TAL1 TAL2 TAX1BP1 TBR1 TBX1 TBX10 TBX15 TBX18 TBX19 TBX2 TBX20 TBX21 TBX22 TBX3 TBX4 TBX5 TBX6 TCEAL8 TCF12 TCF15 TCF19 TCF20 TCF21 TCF23 TCF24 TCF25 TCF3 TCF4 TCF7 TCF7L1 TCF7L2 TCFL5 TEAD1 TEAD2 TEAD3 TEAD4 TEF TERF1 TERF2 TERF2IP TFAM TFAP2A TFAP2B TFAP2C TFAP2E TFAP4 TFCP2 TFCP2L1 TFDP1 TFDP2 TFDP3 TFE3 TFEB TFEC TGIF1 TGIF2 TGIF2LX TGIF2LY THAP1 THAP10 THAP11 THAP2 THAP3 THAP4 THAP5 THAP6 THAP7 THAP8 THAP9 THRA THRB TIGD2 TIGD3 TIGD4 TIGD5 TIGD6 TIGD7 TIPARP TLX2 TLX3 TOE1 TOX TOX2 TOX3 TOX4 TP53 TP63 TP73 TPRX1 TRAFD1 TRERF1 TRIM23 TRIM3 TRIM32 TRIT1 TRMT1 TRPS1 TSC22D1 TSC22D2 TSC22D3 TSC22D4 TSHZ1 TSHZ2 TSHZ3 TUB TUT1 TUT4 TUT7 TWIST1 U2AF1 U2AF1L4 UBE2K UBP1 UBR4 UBTF UNCX UNK UNKL USF1 USF2 USP39 VAX2 VDR VENTX VEZF1 VPS72 VSX1 WDHD1 WIZ WNT8B WT1 XBP1 XPA YBX1 YBX2 YEATS2 YEATS4 YOD1 YY1 YY2 ZBED1 ZBED2 ZBED3 ZBED4 ZBP1 ZBTB1 ZBTB10 ZBTB11 ZBTB12 ZBTB16 ZBTB17 ZBTB2 ZBTB20 ZBTB22 ZBTB24 ZBTB25 ZBTB26 ZBTB3 ZBTB32 ZBTB33 ZBTB34 ZBTB35 ZBTB37 ZBTB38 ZBTB39 ZBTB4 ZBTB40 ZBTB41 ZBTB43 ZBTB44 ZBTB45 ZBTB46 ZBTB47 ZBTB48 ZBTB5 ZBTB6 ZBTB7A ZBTB7B ZBTB7C ZBTB9 ZC3H10 ZC3H11A ZC3H13 ZC3H14 ZC3H15 ZC3H18 ZC3H3 ZC3H4 ZC3H6 ZC3H7A ZC3H7B ZC3H8 ZC3HAV1 ZDHHC11 ZDHHC19 ZEB1 ZEB2 ZFAT ZFHX2 ZFHX3 ZFHX4 ZFP1 ZFP14 ZFP2 ZFP28 ZFP3 ZFP30 ZFP36 ZFP36L1 ZFP36L2 ZFP37 ZFP41 ZFP42 ZFP57 ZFP62 ZFP64 ZFP82 ZFP90 ZFP91 ZFP92 ZFPM1 ZFPM2 ZFR ZFR2 ZFX ZFY ZFYVE26 ZGPAT ZHX1 ZHX2 ZHX3 ZIC1 ZIC2 ZIC3 ZIC4 ZIC5 ZIK1 ZIM2 ZIM3 ZKSCAN1 ZKSCAN2 ZKSCAN3 ZKSCAN4 ZKSCAN5 ZMAT1 ZMAT2 ZMAT3 ZMAT4 ZMAT5 ZNF10 ZNF100 ZNF101 ZNF107 ZNF114 ZNF117 ZNF12 ZNF121 ZNF124 ZNF132 ZNF133 ZNF134 ZNF135 ZNF136 ZNF138 ZNF14 ZNF140 ZNF141 ZNF142 ZNF143 ZNF146 ZNF148 ZNF154 ZNF155 ZNF157 ZNF16 ZNF160 ZNF165 ZNF169 ZNF17 ZNF174 ZNF175 ZNF177 ZNF18 ZNF180 ZNF181 ZNF182 ZNF184 ZNF189 ZNF19 ZNF195 ZNF197 ZNF2 ZNF20 ZNF200 ZNF202 ZNF205 ZNF207 ZNF208 ZNF211 ZNF212 ZNF213 ZNF214 ZNF215 ZNF217 ZNF219 ZNF22 ZNF221 ZNF222 ZNF223 ZNF224 ZNF226 ZNF227 ZNF229 ZNF23 ZNF230 ZNF232 ZNF233 ZNF234 ZNF235 ZNF236 ZNF239 ZNF24 ZNF248 ZNF25 ZNF250 ZNF251 ZNF253 ZNF254 ZNF256 ZNF257 ZNF26 ZNF260 ZNF263 ZNF264 ZNF266 ZNF267 ZNF268 ZNF273 ZNF274 ZNF275 ZNF276 ZNF277 ZNF28 ZNF280A ZNF280B ZNF280C ZNF280D ZNF281 ZNF282 ZNF283 ZNF284 ZNF286A ZNF287 ZNF292 ZNF296 ZNF3 ZNF30 ZNF300 ZNF302 ZNF304 ZNF311 ZNF316 ZNF317 ZNF318 ZNF319 ZNF32 ZNF320 ZNF324 ZNF326 ZNF329 ZNF331 ZNF333 ZNF334 ZNF335 ZNF337 ZNF33A ZNF33B ZNF34 ZNF341 ZNF343 ZNF345 ZNF346 ZNF347 ZNF35 ZNF350 ZNF354A ZNF354B ZNF354C ZNF358 ZNF362 ZNF365 ZNF366 ZNF367 ZNF37A ZNF382 ZNF383 ZNF384 ZNF385A ZNF385B ZNF385C ZNF385D ZNF391 ZNF394 ZNF395 ZNF396 ZNF398 ZNF404 ZNF407 ZNF408 ZNF41 ZNF410 ZNF414 ZNF415 ZNF416 ZNF417 ZNF418 ZNF419 ZNF420 ZNF423 ZNF425 ZNF426 ZNF428 ZNF429 ZNF43 ZNF430 ZNF431 ZNF432 ZNF433 ZNF436 ZNF438 ZNF439 ZNF44 ZNF440 ZNF441 ZNF442 ZNF443 ZNF444 ZNF445 ZNF446 ZNF449 ZNF45 ZNF451 ZNF454 ZNF460 ZNF461 ZNF462 ZNF467 ZNF468 ZNF470 ZNF471 ZNF473 ZNF474 ZNF479 ZNF48 ZNF480 ZNF483 ZNF484 ZNF485 ZNF486 ZNF487 ZNF488 ZNF490 ZNF491 ZNF493 ZNF496 ZNF497 ZNF500 ZNF501 ZNF502 ZNF503 ZNF506 ZNF507 ZNF510 ZNF511 ZNF512 ZNF512B ZNF513 ZNF514 ZNF516 ZNF517 ZNF518A ZNF518B ZNF519 ZNF521 ZNF524 ZNF526 ZNF527 ZNF528 ZNF529 ZNF530 ZNF532 ZNF536 ZNF540 ZNF541 ZNF543 ZNF544 ZNF546 ZNF547 ZNF548 ZNF549 ZNF550 ZNF551 ZNF552 ZNF554 ZNF555 ZNF556 ZNF557 ZNF558 ZNF559 ZNF560 ZNF561 ZNF562 ZNF563 ZNF564 ZNF565 ZNF566 ZNF567 ZNF568 ZNF569 ZNF57 ZNF570 ZNF571 ZNF572 ZNF573 ZNF574 ZNF575 ZNF576 ZNF577 ZNF578 ZNF579 ZNF580 ZNF581 ZNF582 ZNF583 ZNF584 ZNF585A ZNF585B ZNF586 ZNF587 ZNF589 ZNF592 ZNF593 ZNF594 ZNF595 ZNF596 ZNF597 ZNF598 ZNF599 ZNF600 ZNF605 ZNF606 ZNF607 ZNF608 ZNF609 ZNF610 ZNF611 ZNF613 ZNF615 ZNF616 ZNF618 ZNF619 ZNF620 ZNF621 ZNF622 ZNF623 ZNF624 ZNF625 ZNF626 ZNF627 ZNF628 ZNF629 ZNF638 ZNF639 ZNF641 ZNF644 ZNF646 ZNF648 ZNF649 ZNF652 ZNF653 ZNF654 ZNF655 ZNF658 ZNF660 ZNF662 ZNF664 ZNF665 ZNF667 ZNF668 ZNF669 ZNF670 ZNF671 ZNF672 ZNF674 ZNF675 ZNF676 ZNF677 ZNF678 ZNF679 ZNF680 ZNF681 ZNF682 ZNF683 ZNF684 ZNF687 ZNF688 ZNF689 ZNF69 ZNF691 ZNF692 ZNF695 ZNF696 ZNF697 ZNF699 ZNF7 ZNF70 ZNF700 ZNF701 ZNF703 ZNF704 ZNF705A ZNF705D ZNF706 ZNF707 ZNF708 ZNF709 ZNF71 ZNF710 ZNF711 ZNF713 ZNF714 ZNF716 ZNF717 ZNF718 ZNF721 ZNF738 ZNF74 ZNF740 ZNF746 ZNF747 ZNF749 ZNF750 ZNF75A ZNF75D ZNF76 ZNF761 ZNF763 ZNF764 ZNF765 ZNF766 ZNF768 ZNF77 ZNF770 ZNF771 ZNF772 ZNF773 ZNF774 ZNF775 ZNF776 ZNF777 ZNF778 ZNF780A ZNF780B ZNF782 ZNF783 ZNF784 ZNF786 ZNF787 ZNF789 ZNF79 ZNF790 ZNF791 ZNF792 ZNF793 ZNF799 ZNF8 ZNF80 ZNF800 ZNF804A ZNF804B ZNF805 ZNF808 ZNF81 ZNF821 ZNF823 ZNF827 ZNF829 ZNF83 ZNF830 ZNF831 ZNF835 ZNF836 ZNF837 ZNF839 ZNF84 ZNF841 ZNF843 ZNF845 ZNF846 ZNF85 ZNF875 ZNF90 ZNF91 ZNF92 ZNF93 ZNF98 ZNF99 ZNFX1 ZRSR2 ZSCAN1 ZSCAN10 ZSCAN12 ZSCAN16 ZSCAN18 ZSCAN2 ZSCAN20 ZSCAN21 ZSCAN22 ZSCAN23 ZSCAN29 ZSCAN4 ZSCAN5A ZSCAN5B ZSCAN5C ZUP1 ZXDA ZXDB ZXDC ZZZ3
Column: jci-134-176161-s070.xlsx-27-Term

Paper: PMC11093605 (part 4 of 4)
